Paper: PMC10766357
Gene lists read by software from the paper's tables and supplementary files (Rummagene). Names were converted to human gene symbols, whatever the organism studied; row order is not kept.

Column: DataSheet_1.docx-0-Gene
Caption: 10,000 single sperm events. The representative flow cytometric dot plot diagrams are given in **Supplementary Figure 1**  Click here for additional data file
Genes (5): IL1B PTGES TNF CXCL8 TLR2
